Paper: PMC12895831
Gene lists read by software from the paper's tables and supplementary files (Rummagene). Names were converted to human gene symbols, whatever the organism studied; row order is not kept.

Column: 12860_2026_566_MOESM4_ESM.docx-0-Target
Genes (7): MT-CO1, ACTB, MT-ATP6, MT-ND1, B2M, MT-ND5, MT-CYB
